Gene lists read by software from the paper's tables and supplementary files (Rummagene). Names were converted to human gene symbols, whatever the organism studied; row order is not kept.

Genes (5): CEP95, ETS1, ITPKB, JAK2, RBM6
Column: main.nxml-Table_1-Methylation_sites_Genes_Asthma

Genes (63): ACOT11, ADORA3, ALOX15, ANKRD22, ANKRD28, ANXA3, ARG1, BCL2A1, BPI, CACNA1E, CAMP, CARD16, CASP5, CCL23, CD177, CD24, CEACAM6, CEACAM8, CEBPE, CLC, CLEC4D, COX7B, CRISP3, CTSG, DACH1, DAPK2, DEFA4, DSC2, EVI2A, F5, FCGR1A, FOLR3, HCAR3, HP, IDO1, IL5RA, INSC, KREMEN1, LCN2, LTF, MCEMP1, MCTP2, MMP8, MS4A3, NRG1, OLAH, OLFM4, OLIG2, ORM1, PRSS33, RNASE2, RNASE3, S100A12, SAMSN1, SH3GL3, SHOX2, SLC26A8, SLC8A1, SLPI, TCN1, TIMM8A, TRPM6, VSTM1
Column: mmc1.pdf-3-Gene_symbol

Genes (68): ABCA1, ABCA13, ACTA2, ANKRD12, APOBEC3A, APOBR, ASPH, ASTN2, BMX, C11orf58, CHST15, CLEC5A, CNTNAP3B, COMMD8, CR1, CYP1B1, CYP4F2, DHRS9, DOCK4, ELAVL3, ENTPD1, EPAS1, FAM120A, FAM186A, GAPT, GPR84, GRB10, HES1, IL1R2, IPMK, IQGAP3, IRAG1, ITGA2B, JAK2, KCNJ15, KIF1B, LILRA5, LIMK2, LIN7A, LPAR4, LTB4R, LY96, MMP9, MOCS1, NDUFB3, NFIL3, OLR1, PGLYRP1, PGM5, PLIN5, PNPLA1, PPBP, RPS3A, RPUSD3, SIGLEC8, SLC22A4, SLC37A3, SMPD3, SPTLC3, STOX2, SYCP1, THSD4, TLR5, TPST1, TRIQK, TSNAX, ZBED11, ZNF267
Column: mmc1.pdf-4-ACSL1

Genes (70): ACKR4, ACSL4, ADAM8, ADGRG3, ALPL, ARSB, BCL6, C18orf32, CCDC126, CCPG1, CEACAM1, CEP350, CES1, CNIH4, COL1A1, CREB5, CSTA, CYP4F12, CYSTM1, DRAM1, DYSF, ECHDC3, F11R, FAR2, FAS, GALNT14, GPR34, GRIN2B, H3C6, HK3, HRH4, IL18RAP, IL4R, JAG1, KCTD21, LRG1, MPO, MTARC1, OSBPL1A, OVOL2, PADI4, PAQR6, PFKFB2, PI3, PLAAT5, PLOD2, PMP22, POLR2K, PRUNE2, PYGL, QKI, RAB33B, RPS27L, RRAGD, S100A8, SCAMP1, SGMS1, SLC29A1, SLC5A9, SRGAP1, ST3GAL6, ST6GALNAC3, STXBP5, SYNE1, THBS1, TIMP2, TMEM273, TMEM88, WDFY3, ZNF467
Column: mmc1.pdf-5-LILRB2

Genes (69): ADGRE2, ANTXR2, AQP9, ARAP3, ARHGAP26, ARHGAP29, ATP5MJ, B3GNT5, C2orf76, C3AR1, C9orf72, CHST13, DAPP1, DPH3, EPPIN, FAM133A, FIGN, FOXA2, GLRX, H2AC18, H2BC5, HEBP2, HECW2, HIF3A, HIPK3, HNMT, HSDL2, IL33R, IRAK3, ITPR2, ITPRID2, KCNV1, KLHL6, KRCC1, LGALS12, LPCAT2, LRRN1, MEIOC, MINDY1, MSRB3, NAIP, NCF4, NFIB, NQO2, NT5C2, PDK4, PIK3CG, PIK3R6, PLBD1, PLXDC2, RETN, RGPD5, RHOQ, RNF175, ROPN1L, RPL15, RRP12, SHOC1, SHOX, SIGLEC5, SORT1, SULT1B1, TLR2, TLR4, TMEM67, TP53I11, TXN, ZNF354A, ZNF608
Column: mmc1.pdf-6-CKLF

Genes (66): ABHD18, ALOX5, ANKH, ARHGEF7, ASAP1, BLK, CA4, CAPRIN1, CD163, CHURC1, CNOT4, COL9A2, CPT1A, DGAT2, EFCAB6, FOXO1, GNAS, GPAT2, HIVEP3, IKBIP, IMPDH2, INTS10, INTS2, KDSR, LTBR, MEGF9, MRC1, MTMR6, MYCT1, MYL9, NAMPT, NDFIP2, NDUFA1, NHSL2, NKTR, NME7, PEX5, PLXNC1, PNPO, POLR2J2, PSME4, RAB13, RAB32, RBM19, RIMKLB, RNASEH2B, RORC, RTN4IP1, SH3GLB1, SIKE1, SLC39A14, SNX29, SPAG16, SRR, STK38, TAOK1, TNFSF4, TRIO, TZMP1, UBE2J1, UBL5, XPO7, ZCCHC7, ZNF326, ZNF519, ZNF578
Column: mmc1.pdf-7-LOC101929243

Genes (67): AFAP1L2, AGK, AGPAT3, AMIGO1, APLP2, BCL11B, BCL7A, BCOR, CAPN7, CASK, CD1C, CDC14A, CLPTM1L, CNOT7, CRTC3, DDHD2, DGUOK, DNAJC16, DNAJC30, DNASE1, FYRD1, GPATCH2, GPATCH4, HELB, ING5, KLRG1, KRR1, MACF1, MAN1A2, MBNL1, METTL3, NDUFA5, NFATC2IP, NFATC3, NFIX, P2RX5, PATZ1, PCMTD2, PELP1, PHF7, POLH, PRR5, RASGRP3, RBM39, RBM6, RNASET2, SART3, SELENOH, SEPTIN11, SLC20A1, SLC25A39, SYNJ2BP, TAF11, TEX10, TRD, TSEN2, UTP20, VAPB, XPO1, ZBTB4, ZBTB43, ZMYND8, ZNF285, ZNF346, ZNF37A, ZNF587, ZNF830
Column: mmc1.pdf-8-XRCC5

Genes (73): ACSS1, BANK1, BCLAF1, BLOC1S5, BTLA, CCDC88C, CD47, CLIC3, CUL4A, CYB561, DDX42, DENND11, DIP2C, DUSP5, EWSR1, FBRSL1, FOSB, FOXK1, G2E3, G3BP1, GOSR2, GPALPP1, GPBP1L1, GPR18, HMCES, HSPH1, KLHL10, KLHL14, KLHL3, LRRC1, MAP4K4, MED13, MIS18A, MMP19, MRAS, MSI2, NLK, NME9, NMNAT3, NMT2, NOL9, NOLC1, NOP14, PCSK7, PIK3IP1, POU2F2, PTGDR, PTPRS, RABGAP1, RHOA, SCD5, SDC2, SEC62, SEPTIN8, SFSWAP, SLFN5, SMAD5, SMC1A, SREK1, SUN1, THRAP3, TNRC6A, TPD52, TXLNG, UTP25, YLPM1, ZC3H12B, ZFP82, ZNF202, ZNF551, ZNF747, ZNF764, ZNF831
Column: mmc1.pdf-9-METTL6

Genes (72): ATP8B1, ATXN2L, C5orf63, CAMTA1, CCDC91, CCNC, CD27, CLK4, CXXC5, DDHD1, DDI2, DOCK9, DPF3, EIF4A1, EP400, ESCO1, ESYT2, FCMR, FMNL3, GPR180, GSPT1, GTF3A, HNRNPR, KLF12, LILRA4, LRCH3, MAP2K7, MYEF2, N4BP2L1, NAP1L4, NBAS, NELL2, NOAZFP, NUCKS1, NUP107, OPN3, PCBP2, PEX3, PIK3C2B, PLEKHA2, QSOX2, RAD51C, RANBP10, RAPH1, RBM17, RGP1, RUFY2, SCFD1, SEL1L3, SKIC8, SNCA, SNX9, SPATS2, ST6GALNAC4, SUPV3L1, TASP1, TBC1D31, TCF12, TGIF2, THEM4, THNSL1, THUMPD3, TSLIG3A, TSPYL5, TSR2, TTC3, URB1, USP40, VPREB3, ZFAND6, ZMYM2, ZNF83
Column: mmc1.pdf-10-ILF3

Genes (69): AK5, ALKBH7, ANAPC5, ATF7IP2, ATP1A1, ATP6V1H, BCCIP, C2CD2, CAMK2D, CAMK4, CCNK, CEP104, COA7, DCAF8, DGCR8, DOCK10, ECPAS, ELP2, EPB41, EVL, EXOSC7, FOXP1, GSAP, GTPBP4, H2AC8, HEMGN, HNRNPA1, IFT54, IPO9, KCNA3, KMO, LIX1, METAP1D, MMD, MORC4, MTERF4, NBPF10, NGDN, NRCAM, NSD2, NSUN6, PAX5, PER3, PRICKLE1, PSPC1, QSER1, RGCC, RGS12, SEMA6A, SF1, SHISA4, SLC38A10, SLC3A1, SOX6, SRGAP2, TAF15, TCEA1, TMPO, TRA, UNG, VPS13C, XKR6, YBX1, ZBTB20, ZDHHC2, ZDHHC21, ZEB2, ZNF141, ZNF703
Column: mmc1.pdf-11-ZNF160

Genes (69): ATM, AUTS2, CAMSAP1, CARD11, CBX3, CBX5, CCNL1, CD40, CD79B, CDK9, CDKN1C, CHD6, CIAPIN1, DDX39B, DTWD1, DYNC2I1, EIF3B, FBXO21, FCRL5, FYN, GAR1, GCOM1, GOLGA8A, H3C10, IL21R, ITPKB, KATNBL1, KDM4B, KLHL42, LMLN, LRIG2, LUC7L, MATR3, MS4A7, MZB1, NAF1, NPAT, NXT1, PDE9A, PIGL, PPAT, PRMT2, PRXL2A, PSMG4, PTPRK, RBM14, RPAIN, SEMA4C, SERBP1, SERPINB9, SHMT2, SIK1, SLC15A2, SNX1, SNX19, SPG7, SPIB, SWAP70, TADA2A, TGFBR1, TRABD2A, TTC9, WASF2, YTHDC1, ZBTB38, ZMYM6, ZMYND11, ZNF512B, ZNF785
Column: mmc1.pdf-12-PRR3

Genes (68): ACKR3, AKT3, AQP3, ARMC8, ATAD5, CAND1, CAND2, CARM1, CD72, CELSR3, CEP95, CLN8, CNN3, COBLL1, CR2, DKC1, ETS1, FAM171A1, FBXO34, FUS, GART, GATAD1, GIMAP5, HAUS5, HBS1L, HLA-DOA, HLA-DOB, HLA-DPA1, HSP90AB1, HTATSF1, IFNLR1, IKZF3, KDM4C, KRT77, LRPPRC, MAF, MBNL2, MIMS2, MLLT3, MTUS1, NAA25, NAPEPLD, PCNP, PHRF1, PMEPA1, PZP, RAB30, RBBP4, RCL1, SCML1, SLC16A10, SLC6A8, SLFNL1, SNRPA1, SNRPN, STAP1, SYMPK, TARS3, TASOR2, TMEM97, TNIP1, TOP6BL, TRIB2, U2SURP, WASL, WDR11, YIPF2, ZBTB35
Column: mmc1.pdf-13-ABLIM1

Genes (69): AAK1, ABCB4, ACAT1, APBA2, APOOL, BACH2, BCL11A, BLNK, CCDC50, CCR6, CD22, CD79A, CHD1L, CLDN23, COL4A3, COL5A3, CUX2, DDX17, EPPK1, FCRL1, FCRLA, FNBP4, FOLR1, GATM, GPM6B, H1-3, HACD2, HACD3, HNRNPD, HNRNPH1, IKZF1, IL6ST, LARGE1, LARS1, LEF1, LRRN3, MAN1C1, MAP2K5, MS4A1, NASP, NIBAN3, NUP62, OSBPL10, PARP14, PDE7A, PLEKHA1, PLEKHG1, POU2AF1, POU6F1, RCAN3, RORA, SCAF4, SELENOI, SLC16A7, SPON1, SRRM2, TCF4, TNFRSF21, TRAF3IP2, TSPAN3, TTN, URI1, USP10, WDR4, ZCCHC18, ZNF275, ZNF496, ZNF662, ZNF709
Column: mmc1.pdf-14-PCDH9

Genes (15): AFF3, DDX3Y, EBF1, EIF1AY, KDM5D, NOG, PPM1K, RAB11FIP3, RPS4Y1, STRBP, TCL1A, TSPAN13, USP9Y, UTY, ZFY
Column: mmc1.pdf-15-IGHM

Genes (16): ADORA3, BACH2, CEP95, ELP2, ETS1, ING5, ITPKB, JAK2, NAP1L4, NFATC3, RBM6, RORC, SLFN5, TGFBR1, TP53I11, ZBTB38
Column: mmc1.pdf-16-Gene; mmc1.pdf-17-Gene

Genes (13): BACH2, CEP95, ELP2, ETS1, ING5, ITPKB, JAK2, NFATC3, RBM6, RORC, SLFN5, TGFBR1, ZBTB38
Column: mmc1.pdf-18-Gene; mmc1.pdf-19-Gene

Genes (8): BACH2, CEP95, ETS1, ITPKB, JAK2, RBM6, RORC, SLFN5
Column: mmc1.pdf-20-Gene

Genes (9): AFF3, BACH2, BCL6, CAMK4, ING5, IRAG1, RAB13, RBM17, RORC
Column: mmc1.pdf-32-Gene; mmc1.pdf-37-Gene

Genes (8): AFF3, BACH2, BCL6, CAMK4, ING5, IRAG1, RAB13, RORC
Column: mmc1.pdf-33-Gene; mmc1.pdf-35-Gene

Genes (7): AFF3, BACH2, BCL6, IRAG1, RAB13, RBM17, RORC
Column: mmc1.pdf-34-RAB13

Genes (6): AFF3, BACH2, BCL6, IRAG1, RAB13, RBM17
Column: mmc1.pdf-36-ING5

Paper: PMC11667005
